Paper: PMC8254411
Source: Rummagene, which extracts columns of genes from supplementary tables. Genes are given as human symbols even where the study used another organism, and not in the table's order.

Column: dddt-15-2783.nxml--Gene_Name
Caption: to the lowest degrees were IL6, PTGS2, TLR-4, TNF, ELANE, CXCR4, TLR9, and IL1B (**Table 5**)  Information on the Top-11 Genes in PPI NetworkIL6PTGS2TLR4TNFELANECXCR4TLR9IL1BABCB1CYP3A4CYP2C19
Genes (11): ELANE CYP3A4 CYP2C19 TLR4 TLR9 IL6 TNF IL1B CXCR4 ABCB1 PTGS2
